Gene lists read by software from the paper's tables and supplementary files (Rummagene). Names were converted to human gene symbols, whatever the organism studied; row order is not kept.

Genes (10): AARS1, AARS2, DPF2, HDAC1, HDAC2, HDAC3, KAT8, SIRT1, SIRT2, SIRT3
Column: 12967_2025_Article_6748.nxml-Table_1-Enzyme

Paper: PMC12211883
